Gene lists read by software from the paper's tables and supplementary files (Rummagene). Names were converted to human gene symbols, whatever the organism studied; row order is not kept.

Genes (5): PLXNA2, PLXNA3, SEMA3A, PLXNA1, NRP1
Column: Table_1.docx-0-Gene
Caption: by at least two of three software i.e., the SIFT, POLYphen2 and MutationTaster ( **Table S1**)  Click here for additional data file

Paper: PMC9679019
